Paper: PMC4761645
Source: Rummagene, which extracts columns of genes from supplementary tables. Genes are given as human symbols even where the study used another organism, and not in the table's order.

Column: onc201519x5.xlsx-Supplemental_Table_4-Gene_Names
Caption: Click here for additional data file
Genes (659): AARS1, ABCF1, ABI1, ABI2, ABL1, ABL2, ABLIM1, ACLY, ACTC1, ACTG1, ACTN1, ACTR10, ACTR3, ADAM9, ADD1, ADSL, AFAP1L2, AFDN, AGFG1, AHCY, AHNAK, AKAP9, ALB, ALDOA, ALYREF, ANK3, ANKRD26, ANKS1A, ANTXR2, ANXA1, ANXA2, ANXA5, APLP2, ARAF, ARAP1, ARAP2, ARFGAP2, ARFGAP3, ARHGAP17, ARHGAP35, ARHGDIA, ARHGEF11, ARHGEF5, ARPC1A, ARRB2, ARVCF, ASAP2, ATG2B, ATIC, ATP11C, ATP13A1, ATP1A1, ATP1A3, ATP2B1, ATP5PO, ATXN2, ATXN2L, BACC1, BAIAP2, BAIAP2L1, BCAR1, BCLAF1, BCR, BPTF, BYSL, C11orf52, C12orf75, C9orf78, CACYBP, CADM1, CALM1, CAMSAP3, CAND1, CANX, CAPNS1, CASKIN2, CAV1, CBL, CC2D1A, CCDC18, CCDC88A, CCT5, CD2AP, CD46, CD99L2, CDC42BPB, CDC42EP1, CDCP1, CDK1, CDK16, CDK2, CDK5, CDKL5, CDV3, CEP170, CEP350, CEP89, CFL1, CHMP1A, CILK1, CLTC, CMTM4, CMTM6, CNN3, CNNM1, CNNM3, CNOT12, CNOT9, CNP, CNTNAP3B, COPA, CPD, CPNE1, CPNE3, CREBBP, CRIP2, CRK, CRKL, CSK, CSNK2A2, CSRP1, CSRP2, CTNNA1, CTNNB1, CTNND1, CTTN, CYB5R3, CYFIP2, DARS1, DBNL, DCBLD1, DCBLD2, DCP1A, DCP1B, DCTN2, DCXR, DDX1, DDX17, DDX3X, DHX29, DHX36, DHX9, DIDO1, DLG1, DNAJA1, DNAJB1, DNAJC2, DNAJC5, DNMT1, DOCK1, DOCK7, DOK1, DPYSL2, DPYSL3, DRG1, DRG2, DSC2, DSC3, DSG2, DTNA, DYRK1A, DYRK2, ECI2, EDC3, EDF1, EEF1A2, EEF1E1, EEF2, EEIG2, EFNB2, EFNB3, EFR3B, EGFR, EHBP1, EIF1, EIF1AY, EIF2A, EIF2S2, EIF3A, EIF3L, EIF4A1, EIF4A3, EIF4B, EIF4ENIF1, EIF4G1, EIF4G2, EIF4G3, EIF4H, EIF5A, ELAVL1, ELMO2, ELP3, EMD, EML4, ENO1, ENO3, EPB41, EPB41L2, EPB41L3, EPB41L5, EPHA2, EPHA3, EPHA4, EPHA7, EPHB2, EPHB3, EPHB4, EPN1, EPS15L1, EPS8, ERBB2, ERBB4, ERBIN, ERCC6L, ESYT1, EZR, F11R, F2R, FAM120A, FAM20B, FAM50A, FAT1, FBXL17, FER, FIG4, FIP1L1, FKBP4, FLII, FLNB, FLOT1, FLOT2, FLT1, FLVCR1, FRK, FRMD6, FRS2, FUBP1, FXR2, FYN, G6PD, GAB1, GAREM1, GIT1, GJA1, GJA9, GLA, GLUD1, GMDS, GNAI3, GOT1, GPRC5A, GPRC5C, GPSM1, GSK3A, GSK3B, GTF2E1, GYS1, H4C1, HARS1, HCK, HELZ, HGS, HINT1, HIPK1, HIPK3, HNRNPA0, HNRNPA1, HNRNPA2B1, HNRNPC, HNRNPD, HNRNPH1, HNRNPH3, HNRNPK, HNRNPL, HNRNPM, HNRNPR, HNRNPU, HNRNPUL1, HSP90AA1, HSP90AB1, HSPA12A, HSPA1A, HSPA4, HSPA8, IFNGR1, IGF1R, IGF2BP1, INPPL1, IQGAP1, IRS4, ITGB1, ITPA, ITSN2, JAG1, JAK2, JUP, KATNAL2, KATNB1, KHSRP, KIAA1217, KIDINS220, KIF14, KIRREL1, KLC4, KLHL22, KRT36, KY, LAPTM4A, LARP4, LASP1, LCK, LDHA, LDHB, LIMA1, LLGL1, LMNB1, LPP, LRP1B, LRP6, LRRFIP1, LSR, LUZP1, LYN, MANF, MAP1B, MAPK1, MAPK10, MAPK11, MAPK12, MAPK13, MAPK14, MAPK3, MAPK7, MAPK9, MARK2, MARVELD2, MATR3, MCTS1, MEGF10, MET, MFAP3, MID1, MINK1, MKI67, MPZL1, MTA2, MTMR10, MYH10, MYH9, MYO1D, NAA15, NACC1, NCK1, NCK2, NCKIPSD, NECTIN2, NEDD9, NFX1, NOSIP, NRP1, NSFL1C, NT5C3B, NUCB2, NUDCD2, NUMA1, NUP210, NVL, OCLN, OTUD6B, PABPC1, PABPC3, PABPC4, PACS1, PAG1, PALS1, PAPSS1, PARD3, PARD3B, PARD6B, PARK7, PAWR, PAXIP1, PCDH17, PCDH7, PDAP1, PDCD6IP, PDE4DIP, PDIA4, PDLIM1, PEAK1, PEBP1, PFN1, PGAM1, PGAM4, PGK1, PGM1, PGRMC1, PHB1, PI4KA, PIH1D1, PIK3R1, PIN4, PIP5K1A, PITHD1, PKM, PKP2, PKP3, PKP4, PLCG1, PLCG2, PLEKHA5, PLS3, PLXDC2, POLR2A, PPA1, PPP1CA, PPP1R11, PPP1R12A, PPP1R14B, PPP2R5D, PRDX6, PRKCD, PRKCI, PRKD1, PRKD2, PRMT1, PROM1, PRP4K, PRPF31, PRR5, PRRC2B, PRRC2C, PRRG4, PSAT1, PSMA2, PSMA5, PSMA8, PSMB2, PSMB5, PSMC2, PSMC3, PSMC6, PSMD14, PSTPIP2, PTBP1, PTK2, PTPN1, PTPN11, PTPN6, PTPRA, PTPRE, PTPRM, PTTG1, PTTG1IP, PXN, RAB13, RAB34, RAB7A, RAB9A, RABL6, RACK1, RAN, RAP1B, RAP2C, RAPH1, RASAL2, RBBP7, RBM15, RBM17, RBM39, RBMX, REPS2, RET, RIDA, RIPK1, RIPK2, ROBO1, ROCK2, RPL10A, RPL15, RPL18A, RPL21, RPL29, RPL3, RPL31, RPL35A, RPL38, RPL4, RPL5, RPL8, RPL9, RPLP0, RPS10, RPS11, RPS12, RPS13, RPS14, RPS18, RPS2, RPS27L, RPS29, RPS3, RPS8, RPS9, RPSA2, S100A10, S100A11, SAMD5, SASH1, SCAF8, SCAMP3, SCARF2, SDCBP, SDK1, SEC16A, SEPTIN7, SERBP1, SF3B4, SF3B5, SFPQ, SH2B1, SH3GLB1, SH3GLB2, SHANK2, SHB, SHC1, SHROOM2, SHTN1, SIRPA, SLC12A2, SLC1A5, SLC25A4, SLC25A5, SLC35F1, SLC38A2, SLC39A3, SLC6A8, SLC7A11, SLK, SMAD2, SMC1A, SMC3, SMC6, SMG9, SNAP29, SNAP91, SND1, SNRNP70, SNX9, SPAG7, SPAG9, SPC24, SPTAN1, SRC, SRCIN1, SRSF1, SRSF2, SRSF9, STAM2, STAT3, STAT5B, STIP1, SUGT1, SUPT16H, SUSD5, SVBP, SYAP1, SYK, SYNCRIP, TACR2, TAGLN2, TAOK1, TARS1, TASOR, TBCB, TCP1, TDRD3, TES, TEX2, TFRC, TJAP1, TJP1, TJP2, TKT, TLN1, TMPO, TNFRSF1A, TNK2, TNS1, TNS3, TOM1, TOM1L2, TP53, TRA2A, TRAPPC9, TRIM25, TRIM28, TRIOBP, TRIP6, TRMT1L, TTF2, TTN, TTYH2, TTYH3, TUBA1C, TUBA3C, TUBA3E, TUBB2B, TUBB4B, TWF2, TXLNA, TXNRD1, TYK2, TYRO3, TYW5, U2AF1L4, UACA, UBA1, UBA5, UBAP2L, UBE2E1, UPF1, USP16, USP6NL, USP9X, VANGL1, VANGL2, VASP, VCL, VIM, VPS28, VTA1, VTI1B, WASF3, WASL, WDR1, WDR18, WDR4, WDR44, WDR54, WEE1, WIPF2, WIPI2, WWC3, XPO1, YBX1, YES1, YTHDC1, YWHAB, YWHAE, YWHAQ, YWHAZ, ZC3HAV1, ZCCHC3, ZNF185, ZNF326, ZNF598, ZNF638, ZYX

Column: onc201519x6.xlsx-CDCP1_HEK293-Gene_names
Caption: Click here for additional data file
Genes (2410): AAAS, AAR2, AATF, ABCD3, ABCE1, ABCF1, ABCF2, ABT1, ACACA, ACAD8, ACAD9, ACADM, ACADSB, ACADVL, ACAT2, ACBD3, ACIN1, ACLY, ACOT9, ACP1, ACSL1, ACSL3, ACSL4, ACTA1, ACTB, ACTBL2, ACTL6A, ACTN4, ACTR1A, ACTR2, ACTR3, ADAMTS1, ADAR, ADARB1, ADPGK, ADRM1, ADSS2, AFG2B, AFG3L2, AGK, AGL, AGO1, AGO2, AGO3, AGPS, AGRN, AHCY, AHNAK, AHSA1, AHSG, AIF1L, AIFM1, AIMP1, AIMP2, AK1, AKAP1, AKAP8, AKAP8L, AKAP9, AKR1B1, ALB, ALDH16A1, ALDH18A1, ALDH1B1, ALDH3A2, ALDH9A1, ALDOA, ALG5, ALKBH2, ALYREF, AMOT, ANAPC5, ANAPC7, ANGEL1, ANKRD17, ANKRD28, ANKRD52, ANKZF1, ANP32B, ANXA1, ANXA11, ANXA2, ANXA4, ANXA5, ANXA6, ANXA7, AP1G1, AP1M1, AP1S1, AP1S2, AP2A1, AP2B1, AP2M1, AP2S1, AP3B1, AP3D1, AP3M1, AP3S1, AP3S2, APBB1, APEH, APEX1, API5, APMAP, APOBEC3B, APOBEC3C, APOBEC3F, APOO, APRT, APTX, AQR, ARCN1, ARF1, ARF4, ARF5, ARF6, ARFGAP1, ARGLU1, ARHGAP1, ARHGDIA, ARHGEF2, ARID1A, ARID1B, ARL1, ARL2, ARL2BP, ARL8B, ARMC6, ARPC1A, ARPC1B, ARPC2, ARPC3, ARPC4, ARPC5, ARPC5L, ARRDC1, ASCC1, ASCC2, ASCC3, ASF1A, ASPH, ASPM, ATAD1, ATAD3A, ATAD3B, ATIC, ATL3, ATM, ATP1A1, ATP1B3, ATP2A2, ATP2B1, ATP5F1A, ATP5F1B, ATP5F1C, ATP5F1D, ATP5MF-PTCD1, ATP5PB, ATP5PD, ATP5PO, ATP6AP1, ATP6V0A1, ATP6V0A2, ATP6V0D1, ATP6V1A, ATP6V1C1, ATP6V1E1, ATP6V1G1, ATP6V1H, ATRX, ATXN10, ATXN2, AURKA, AURKB, BACC1, BAG2, BAG4, BASP1, BATF3, BAX, BAZ1B, BCAP31, BCAS2, BCKDK, BCL7A, BCL7C, BCLAF1, BCS1L, BIRC6, BLM, BMS1, BNIP1, BOP1, BRAF, BRAT1, BRD9, BRIX1, BSG, BTF3, BUB3, BUD23, BUD31, BYSL, BZW1, C19orf53, C1QBP, C1orf35, C8orf33, CA2, CAB39, CAD, CALCOCO2, CALM1, CALR, CALU, CAMK2D, CAMK2G, CAND1, CANX, CAP1, CAPN1, CAPN2, CAPNS1, CAPRIN1, CAPZA1, CAPZA2, CAPZB, CARD19, CARM1, CASC3, CASP7, CAV1, CBFB, CBR1, CBX1, CBX3, CBX5, CBX8, CCAR2, CCDC102A, CCDC12, CCDC124, CCDC22, CCDC47, CCDC51, CCDC59, CCDC86, CCDC9, CCT2, CCT3, CCT4, CCT5, CCT6A, CCT7, CCT8, CD2AP, CD2BP2, CD59, CD63, CD81, CDC16, CDC23, CDC37, CDC40, CDC42, CDC45, CDC5L, CDC73, CDCP1, CDH2, CDIPT, CDK1, CDK2, CDK4, CDK5, CDK9, CDKN2A, CDKN2AIP, CELF1, CELF2, CENPM, CEP290, CEP78, CEP85, CERS2, CETN2, CETN3, CFAP20, CFL1, CFL2, CHAF1B, CHCHD1, CHCHD3, CHCHD4, CHD3, CHD4, CHD9, CHERP, CHLSN, CHMP1A, CHMP2A, CHMP4B, CHP1, CHTOP, CHUK, CIRBP, CISD2, CITED2, CKAP4, CKAP5, CKB, CKMT1A, CLIC1, CLIC4, CLINT1, CLK3, CLPB, CLPP, CLPTM1, CLPTM1L, CLPX, CLTA, CLTB, CLTC, CMAS, CMPK1, CMSS1, CMTM6, CNBP, CNN3, CNNM3, CNOT1, CNOT7, CNOT8, CNOT9, CNP, COG2, COG7, COIL, COL14A1, COL18A1, COMMD10, COMMD2, COMMD3, COMMD4, COPA, COPB1, COPB2, COPE, COPG1, COPG2, COPS2, COPS3, COPS4, COPS6, COPS8, COPZ1, COQ8A, CORO1C, COX11, COX4I1, COX5B, CPD, CPEB4, CPNE1, CPNE2, CPNE3, CPNE8, CPSF1, CPSF2, CPSF3, CPSF4, CPSF6, CPSF7, CPVL, CRBN, CRNKL1, CRTAP, CS, CSDE1, CSE1L, CSN1S1, CSN2, CSN3, CSNK1A1, CSNK1E, CSNK1G3, CSNK2A1, CSNK2A2, CSNK2B, CSRP1, CSRP2, CSTB, CSTF1, CSTF3, CTBP1, CTBP2, CTNNA1, CTNNB1, CTNND1, CTPS1, CTPS2, CTSA, CTSZ, CTTN, CUL1, CUL2, CUL3, CUL4A, CUL4B, CUL9, CWC15, CWF19L1, CYB5A, CYB5B, CYB5R3, CYBC1, CYC1, CYCS, CYFIP1, CYP51A1, CYRIB, DAP3, DAPK1, DARS1, DARS2, DAXX, DAZAP1, DBN1, DCAF7, DCAKD, DCD, DCPH1, DCTN1, DCTN2, DCTN3, DCTN4, DCTPP1, DCXR, DDB1, DDOST, DDX1, DDX10, DDX17, DDX18, DDX19A, DDX20, DDX21, DDX23, DDX24, DDX27, DDX28, DDX31, DDX39A, DDX39B, DDX3X, DDX41, DDX47, DDX49, DDX5, DDX50, DDX51, DDX52, DDX54, DDX55, DDX6, DECR1, DEK, DEPDC1B, DERA, DERL1, DERL2, DHCR24, DHCR7, DHFR, DHRS7B, DHX15, DHX29, DHX30, DHX33, DHX35, DHX36, DHX37, DHX40, DHX57, DHX8, DHX9, DIABLO, DICER1, DIMT1, DKC1, DLAT, DLD, DLST, DMD, DNAJA1, DNAJA2, DNAJA3, DNAJB1, DNAJB11, DNAJC10, DNAJC21, DNAJC7, DNAJC8, DNAJC9, DNM1L, DNM2, DPF1, DPF2, DPM1, DPP3, DR1, DRG1, DRG2, DROSHA, DSG2, DSP, DST, DSTN, DTYMK, DUS3L, DUSP11, DUSP14, DUSP3, DUT, DYNC1H1, DYNC1I2, DYNC1LI1, DYNC1LI2, DYNC2H1, EBF3, EBNA1BP2, EBP, ECHDC1, ECPAS, EDC4, EDF1, EEF1A1, EEF1B2, EEF1D, EEF1E1, EEF1G, EEF2, EEFSEC, EFHD1, EFR3A, EFTUD2, EHHADH, EI24, EIF1AX, EIF2A, EIF2AK2, EIF2B1, EIF2B3, EIF2B5, EIF2D, EIF2S1, EIF2S2, EIF2S3, EIF3A, EIF3B, EIF3CL, EIF3D, EIF3E, EIF3F, EIF3G, EIF3H, EIF3I, EIF3K, EIF3L, EIF3M, EIF4A1, EIF4A3, EIF4E, EIF4E2, EIF4G1, EIF5, EIF5A, EIF5B, EIF6, ELAVL1, ELAVL2, ELMO2, ELMOD2, ELOB, ELP1, ELP3, EMC1, EMC2, EMC3, EMC4, EMD, EMG1, ENO1, EPB41, EPB41L2, EPB41L3, EPB41L5, EPCAM, EPHX1, EPM2A, EPPK1, EPRS1, ERAL1, ERGIC1, ERI1, ERI3, ERLIN2, ERO1A, ERP29, ERP44, ESS2, ESYT1, ESYT2, ETF1, ETFA, ETFB, EWSR1, EXD2, EXOC3, EXOC5, EXOC7, EXOC8, EXOSC1, EXOSC2, EXOSC3, EXOSC4, EXOSC5, EXOSC6, EXOSC7, EXOSC8, EXOSC9, EYA4, EZR, FABP5, FADS2, FAF1, FAF2, FAM111B, FAM120A, FAM120B, FAM120C, FAM168A, FAM32A, FAM3C, FANCI, FAR1, FAR2, FARP2, FARS2, FARSA, FARSB, FASN, FASTK, FASTKD2, FAT1, FBL, FBN2, FBXO21, FBXO22, FBXW11, FBXW4, FDFT1, FDPS, FEN1, FERMT2, FHL1, FIP1L1, FIS1, FKBP10, FKBP3, FKBP4, FKBP8, FKBP9, FLI1, FLII, FLNA, FLNB, FLNC, FLOT1, FLOT2, FMNL2, FMR1, FN1, FN3KRP, FOCAD, FRAS1, FRG1, FSCN1, FTH1, FTL, FTSJ1, FTSJ3, FUBP1, FUBP3, FUCA2, FUS, FXR1, FXR2, FYN, FYTTD1, G3BP1, G3BP2, G6PD, GADD45GIP1, GALC, GALK1, GALNT2, GALNT3, GAN, GANAB, GAPDH, GAR1, GART, GATA6, GBE1, GCA, GCN1, GDI1, GDI2, GEMIN4, GEMIN5, GEMIN6, GEMIN8, GET1, GET4, GFPT1, GGCT, GGCX, GHITM, GID8, GIPC1, GJA1, GJC1, GK, GLA, GLB1, GLE1, GLIPR2, GLMN, GLO1, GLUL, GMDS, GNA11, GNA13, GNAI1, GNAI2, GNAI3, GNAS, GNAZ, GNB1, GNB2, GNL3, GNPAT, GOLGA7, GOLGB1, GOT2, GPAA1, GPATCH11, GPC4, GPD2, GPI, GPN1, GPN3, GPS1, GRB2, GRN, GRPEL1, GRSF1, GRWD1, GSN, GSPT1, GSTK1, GSTM3, GSTO1, GSTP1, GTF2B, GTF2E1, GTF2E2, GTF2F1, GTF2F2, GTF2I, GTF3C1, GTF3C3, GTF3C4, GTF3C5, GTPBP1, GTPBP10, GTPBP2, GTPBP4, GTPBP6, GYS1, H1-0, H1-1, H1-10, H1-4, H2AC12, H2AZ1, H2BC18, H2BC3, H3-4, H4C1, HABP4, HACD3, HACL2, HADHA, HADHB, HAT1, HAX1, HBA1, HBS1L, HCCS, HDAC1, HDAC2, HDLBP, HEBP2, HECTD4, HELZ2, HERC2, HEXB, HEXIM1, HGS, HIKESHI, HLA-A, HLA-C, HM13, HMGA1, HMGA2, HMGB1, HMGB2, HMGB3, HMGCS1, HMGN1, HMMR, HMOX2, HNRNPA0, HNRNPA1, HNRNPA1L2, HNRNPA2B1, HNRNPA3, HNRNPAB, HNRNPC, HNRNPD, HNRNPDL, HNRNPF, HNRNPH1, HNRNPH2, HNRNPH3, HNRNPK, HNRNPL, HNRNPLL, HNRNPM, HNRNPR, HNRNPU, HNRNPUL1, HNRNPUL2, HP1BP3, HPRT1, HPS6, HRAS, HRNR, HSD17B10, HSD17B11, HSD17B12, HSD17B4, HSD17B7, HSP90AA1, HSP90AB1, HSP90B1, HSPA14, HSPA1A, HSPA2, HSPA4, HSPA5, HSPA8, HSPA9, HSPD1, HSPG2, HTRA2, HTT, HUWE1, HYOU1, IARS1, IDH2, IDH3A, IDH3B, IDH3G, IDI1, IFI16, IFIT5, IGF2BP1, IGF2BP2, IGF2BP3, IGF2R, IGLL5, IK, IKBIP, ILF2, ILF3, IMMT, IMP3, IMPDH1, IMPDH2, INA, INPP5K, INTS10, INTS14, IPO11, IPO4, IPO5, IPO7, IPO9, IQGAP1, IRAK1, IRS4, ISOC1, IST1, ISY1, ITCH, ITGB1, ITPR1, ITPR2, ITPR3, ITPRID2, JMY, JUP, KARS1, KAT7, KCTD6, KCTD7, KDELR2, KHDRBS1, KHDRBS3, KHSRP, KIF20B, KIF2A, KIF5B, KIF7, KIFBP, KIFC1, KLHL13, KLHL22, KLHL23, KLHL26, KPNA1, KPNA2, KPNA3, KPNA4, KPNA6, KPNB1, KRAS, KRI1, KRR1, KRT1, KRT10, KRT14, KRT16, KRT17, KRT18, KRT19, KRT2, KRT5, KRT6A, KRT6B, KRT8, KRT86, KRT9, LAMA3, LAMA5, LAMC1, LAMP1, LAMTOR1, LANCL1, LARP1, LARP4, LARP4B, LARP7, LARS1, LAS1L, LBR, LCLAT1, LDB1, LDHA, LDHB, LENG8, LETM1, LGALS3, LGALS3BP, LIG3, LIMA1, LIMCH1, LIN28B, LIN7C, LIPA, LLPH, LMAN1, LMAN2, LMNA, LMNB1, LMO4, LMO7, LPCAT1, LPP, LRP2, LRPAP1, LRPPRC, LRRC47, LRRC57, LRRC59, LRRC8A, LRRFIP2, LSM1, LSM12, LSM14A, LSM14B, LSM3, LSM4, LSS, LTA4H, LTV1, LUC7L, LUC7L2, LUC7L3, LYAR, LYN, LYPLA1, LZTS2, MACF1, MACROH2A1, MACROH2A2, MAD2L1, MAGED1, MAGED2, MAGOHB, MAGT1, MALT1, MAN2C1, MAP1B, MAP1S, MAP2K1, MAP3K20, MAP4K4, MAPK1, MAPRE1, MAPRE2, MARCKS, MARCKSL1, MARK2, MARK3, MAT2A, MATR3, MAU2, MAX, MAZ, MCAT, MCCC2, MCM3, MCM7, MCU, MDH1, MDH2, MDK, MDN1, MED22, MED31, MEGF8, MELK, MEMO1, MEN1, MEPCE, METAP2, METTL13, METTL17, MEX3A, MEX3C, MFAP1, MGST3, MICU1, MICU2, MIMS1, MIOS, MKI67, MKRN1, MKRN2, MLEC, MMGT1, MMS19, MOB1A, MOGS, MON2, MORF4L1, MORF4L2, MOV10, MOXD1, MPC2, MPDU1, MPG, MPRIP, MRE11, MRM1, MRM3, MRPL1, MRPL11, MRPL13, MRPL14, MRPL15, MRPL16, MRPL17, MRPL18, MRPL19, MRPL2, MRPL20, MRPL21, MRPL22, MRPL23, MRPL24, MRPL27, MRPL28, MRPL3, MRPL30, MRPL32, MRPL37, MRPL38, MRPL39, MRPL4, MRPL40, MRPL41, MRPL42, MRPL43, MRPL44, MRPL45, MRPL46, MRPL47, MRPL48, MRPL49, MRPL50, MRPL53, MRPL54, MRPL58, MRPL9, MRPS10, MRPS11, MRPS12, MRPS14, MRPS15, MRPS16, MRPS17, MRPS18A, MRPS18B, MRPS18C, MRPS2, MRPS22, MRPS23, MRPS24, MRPS25, MRPS26, MRPS27, MRPS28, MRPS30, MRPS31, MRPS33, MRPS34, MRPS35, MRPS5, MRPS6, MRPS7, MRPS9, MRTO4, MSH2, MSH6, MSI1, MSI2, MSN, MT-ATP6, MT-CO2, MTCH2, MTDH, MTERF3, MTFP1, MTHFD1, MTHFD2, MTOR, MTPAP, MTREX, MTX1, MTX2, MVB12A, MXRA7, MYBBP1A, MYCBP2, MYEF2, MYH10, MYH14, MYH9, MYL12A, MYL6, MYO18A, MYO1B, MYO1C, MYO1D, MYO1E, MYO5A, MYO5B, MYO6, MYO9B, MZT2B, NAA10, NACA, NACC2, NAE1, NAMPT, NAP1L1, NAP1L4, NAPA, NARS1, NAT10, NAT14, NBAS, NBPF14, NCAPD2, NCAPD3, NCAPG, NCAPH, NCBP1, NCBP2, NCBP3, NCDN, NCKAP1, NCLN, NCOA5, NCS1, NDFIP1, NDUFA10, NDUFA11, NDUFA12, NDUFA13, NDUFA5, NDUFA6, NDUFA7, NDUFA8, NDUFA9, NDUFAF3, NDUFAF4, NDUFB10, NDUFB11, NDUFB4, NDUFB8, NDUFB9, NDUFC2, NDUFS1, NDUFS2, NDUFS3, NDUFS4, NDUFS7, NDUFS8, NDUFV1, NDUFV2, NEDD4, NEDD4L, NEFL, NEFM, NEK7, NELFB, NELFCD, NELFE, NEMF, NEXN, NF1, NGRN, NHLRC2, NHP2, NIFK, NIP7, NIPSNAP2, NKIRAS2, NKRF, NLE1, NLK, NME1-NME2, NME3, NME4, NME7, NMNAT1, NMT1, NNT, NOA1, NOB1, NOC3L, NOL10, NOL11, NOL12, NOL9, NOLC1, NOMO3, NONO, NOP2, NOP56, NOP58, NOSIP, NPEPPS, NPLOC4, NPM1, NPM3, NQO2, NR2F2, NRF1, NSA2, NSDHL, NSF, NSUN2, NSUN4, NSUN5, NT5DC2, NTMT1, NTPCR, NUBP2, NUCLEOLIN, NUDC, NUDT1, NUDT16L1, NUDT19, NUDT21, NUF2, NUFIP2, NUP133, NUP155, NUP160, NUP188, NUP205, NUP210, NUP214, NUP42, NUP54, NUP62, NUP85, NUP88, NUP93, NUP98, NVL, NXF1, NXT1, OAT, OBSL1, OCIAD1, OCIAD2, OLA1, OPA3, ORC3, ORC5, ORMDL1, OSBP, OSBPL8, OSTF1, OTUB1, OTUD4, P3H1, P3H4, P4HA1, P4HA2, P4HB, PA2G4, PABPC1, PABPC4, PABPN1, PACSIN3, PAF1, PAFAH1B3, PAICS, PAIP1, PAK1IP1, PALLD, PANK4, PARG, PARK7, PARP1, PARP12, PARP2, PATL1, PAWR, PBDC1, PCBP1, PCBP2, PCID2, PCM1, PCMT1, PCNA, PCNP, PCYOX1, PDAP1, PDCD10, PDCD11, PDCD2L, PDCD5, PDCD6, PDCD6IP, PDF, PDHA1, PDHB, PDIA3, PDIA4, PDIA6, PEBP1, PECR, PEF1, PEG10, PELO, PELP1, PES1, PFDN2, PFDN6, PFKL, PFKM, PFKP, PFN1, PFN2, PGAM1, PGAM5, PGD, PGK1, PGRMC1, PGRMC2, PHAX, PHB1, PHB2, PHF5A, PHF6, PHGDH, PHKB, PHKG2, PI4KA, PIGS, PIGT, PIK3R1, PIN1, PIP5K1A, PITPNB, PKM, PKN2, PKP2, PKP4, PLAA, PLD3, PLEC, PLEKHH2, PLK1, PLOD1, PLOD2, PLOD3, PLP2, PLRG1, PLS3, PLSCR1, PLXNB2, PM20D2, PMVK, PNKD, PNKP, PNMA2, PNN, PNO1, PNP, PNPT1, POFUT2, POGZ, POLD1, POLDIP2, POLE, POLR1C, POLR1D, POLR2A, POLR2B, POLR2C, POLR2D, POLR2E, POLR2F, POLR2G, POLR2H, POLR2I, POLR2J3, POLR2M, POLRMT, POP1, POP4, POP5, POR, PPA1, PPAN, PPIA, PPIB, PPIE, PPIH, PPIL1, PPIL3, PPME1, PPP1CA, PPP1CC, PPP1R10, PPP1R9B, PPP2CA, PPP2R1A, PPP2R2A, PPP2R3A, PPP2R5D, PPP3CA, PPP3R1, PPP5C, PPP6C, PPP6R1, PPP6R2, PPP6R3, PPWD1, PRADC1, PRAF2, PRCC, PRDX1, PRDX2, PRDX3, PRDX4, PRDX6, PREB, PRIM2, PRKACB, PRKAG1, PRKAR1A, PRKAR2A, PRKCSH, PRKDC, PRKRA, PRMT1, PRMT5, PRNP, PRP4K, PRPF19, PRPF3, PRPF31, PRPF38A, PRPF39, PRPF4, PRPF40A, PRPF6, PRPF8, PRPS1, PRPS2, PRPSAP2, PRR3, PRRC2A, PRRC2B, PRRC2C, PRXL2A, PSIP1, PSMA1, PSMA2, PSMA3, PSMA4, PSMA5, PSMA6, PSMA7, PSMB1, PSMB2, PSMB3, PSMB4, PSMB5, PSMB6, PSMC1, PSMC2, PSMC3, PSMC4, PSMC5, PSMC6, PSMD1, PSMD10, PSMD11, PSMD12, PSMD13, PSMD2, PSMD3, PSMD4, PSMD6, PSMD7, PSMD8, PSMD9, PSME3, PSME3IP1, PSMF1, PSPC1, PTBP1, PTCD3, PTDSS1, PTGES2, PTGES3, PTK2, PTMA, PTP4A1, PTPMT1, PTPN1, PTPRF, PTRH1, PTRH2, PUF60, PUM1, PUM2, PUM3, PURA, PURB, PURG, PUS1, PUS7, PUSL1, PWP1, PWP2, PYCR1, PYCR2, PYM1, QKI, QPCT, RAB10, RAB11A, RAB12, RAB13, RAB14, RAB18, RAB1A, RAB1B, RAB21, RAB23, RAB24, RAB2A, RAB31, RAB32, RAB34, RAB35, RAB3GAP2, RAB4A, RAB4B, RAB5A, RAB5B, RAB5C, RAB6A, RAB6B, RAB7A, RAB8A, RAB9A, RABGGTB, RABL3, RAC1, RACGAP1, RACK1, RAD17, RAE1, RALA, RALB, RALY, RAMAC, RAN, RANBP2, RANGAP1, RAP1A, RAP1B, RAP2B, RARS1, RBBP4, RBBP7, RBCK1, RBFOX2, RBM10, RBM12B, RBM14, RBM15, RBM17, RBM22, RBM25, RBM28, RBM3, RBM34, RBM38, RBM39, RBM4, RBM42, RBM45, RBM47, RBM4B, RBM6, RBM8A, RBMS1, RBMS2, RBMX, RBMX2, RBMXL1, RBPMS, RBPMS2, RBX1, RC3H1, RCBTB1, RCC1, RCC1L, RCC2, RCHY1, RCL1, RCN2, RDH11, RDX, RECQL, RECQL5, REEP5, RER1, REXO4, RFC2, RFC3, RFC4, RFC5, RFTN1, RHEB, RHOA, RHOG, RHOT1, RHOT2, RIOK2, RIOX1, RNF138, RNF213, RNGTT, RNH1, RNMT, RNPC3, RNPEP, RNPS1, RO60, RP2, RPA1, RPA2, RPA3, RPAP2, RPAP3, RPF2, RPL10, RPL10A, RPL11, RPL12, RPL13, RPL13A, RPL14, RPL15, RPL17, RPL18, RPL18A, RPL19, RPL21, RPL22, RPL22L1, RPL23, RPL23A, RPL24, RPL26, RPL27, RPL27A, RPL28, RPL29, RPL3, RPL30, RPL31, RPL32, RPL34, RPL35, RPL35A, RPL36, RPL36AL, RPL4, RPL5, RPL6, RPL7, RPL7A, RPL7L1, RPL8, RPL9, RPLP0, RPLP1, RPLP2, RPN1, RPN2, RPP25L, RPP40, RPRD1B, RPS10, RPS11, RPS12, RPS13, RPS14, RPS15, RPS15A, RPS16, RPS17, RPS18, RPS19, RPS2, RPS20, RPS21, RPS23, RPS24, RPS25, RPS26, RPS27A, RPS28, RPS29, RPS3, RPS3A, RPS4X, RPS5, RPS6, RPS6KA3, RPS7, RPS8, RPS9, RPSA, RPTOR, RPUSD3, RPUSD4, RRAGA, RRAGD, RRAS2, RRBP1, RRP12, RRP1B, RRP9, RRS1, RSBN1, RSBN1L, RSL1D1, RSPRY1, RTCA, RTCB, RTN3, RTN4, RTRAF, RUVBL1, RUVBL2, RWDD4, SAAL1, SACM1L, SACS, SAFB, SAFB2, SAMD4B, SAMHD1, SAMM50, SAP18, SAR1A, SAR1B, SARAF, SARS2, SART1, SART3, SAV1, SCAMP2, SCAMP3, SCARB2, SCD, SCFD1, SCIN, SCPEP1, SCYL1, SDAD1, SDC1, SDC2, SDE2, SDF2L1, SDHA, SDHB, SEC11A, SEC13, SEC16A, SEC22B, SEC23A, SEC23B, SEC23IP, SEC24A, SEC24B, SEC24C, SEC24D, SEC31A, SEC61A1, SEH1L, SEMG1, SENP3, SERBP1, SERPINB6, SERPINH1, SF1, SF3A1, SF3A2, SF3A3, SF3B1, SF3B2, SF3B3, SF3B4, SF3B6, SFPQ, SFT2D3, SFXN1, SFXN2, SFXN4, SGPL1, SH3BP4, SH3GLB1, SH3GLB2, SHKBP1, SHMT2, SHPK, SIGMAR1, SKA2, SKIC2, SKIC3, SKIC8, SKP1, SLBP, SLC16A1, SLC1A5, SLC25A1, SLC25A10, SLC25A11, SLC25A12, SLC25A13, SLC25A17, SLC25A20, SLC25A21, SLC25A24, SLC25A3, SLC25A4, SLC25A5, SLC25A6, SLC2A1, SLC30A7, SLC39A7, SLC3A2, SLIT2, SLK, SLTM, SLU7, SLX9, SMAD2, SMARCA2, SMARCA4, SMARCA5, SMARCB1, SMARCC1, SMARCC2, SMARCD1, SMARCD2, SMARCD3, SMARCE1, SMC1A, SMC2, SMC3, SMC4, SMCHD1, SMG1, SMN1, SMNDC1, SMPD4, SMU1, SMURF1, SMURF2, SNAP23, SND1, SNIP1, SNRNP200, SNRNP27, SNRNP35, SNRNP40, SNRNP70, SNRPA, SNRPA1, SNRPB, SNRPB2, SNRPC, SNRPD1, SNRPD2, SNRPD3, SNU13, SNW1, SNX3, SNX9, SOD1, SON, SP3, SPART, SPATS2L, SPC24, SPC25, SPCS2, SPCS3, SPG21, SPIN1, SPNS1, SPOUT1, SPTAN1, SPTBN1, SPTBN2, SPTLC1, SRBD1, SRC, SRFBP1, SRI, SRM, SRP14, SRP19, SRP54, SRP68, SRP72, SRPK1, SRPK2, SRPRA, SRPRB, SRRM1, SRRT, SRSF1, SRSF10, SRSF12, SRSF2, SRSF3, SRSF4, SRSF5, SRSF6, SRSF7, SRSF9, SS18, SS18L1, SSB, SSBP1, SSBP2, SSR1, SSR3, SSR4, SSRP1, ST13, STAT3, STAU1, STAU2, STIP1, STK26, STK3, STMN1, STOM, STOML2, STRAP, STRBP, STT3A, STT3B, STUB1, STX12, STX7, STX8, STXBP3, SUB1, SUCLA2, SUCLG1, SUCLG2, SUFU, SUGP2, SULT1A1, SUN2, SUPT16H, SUPT4H1, SUPT5H, SUPT6H, SUPV3L1, SURF4, SURF6, SYAP1, SYF2, SYNCRIP, SYNE2, SYNGR1, SYNGR2, SYNJ2BP, TAF15, TAGLN2, TALDO1, TAOK1, TAOK2, TARBP2, TARDBP, TARS1, TARS2, TAX1BP1, TBC1D10B, TBC1D15, TBCA, TBCB, TBCD, TBL2, TBL3, TBP, TBPL1, TCEA1, TCF25, TCOF1, TCP1, TECR, TEFM, TENM3, TENT2, TEP1, TES, TEX10, TFAM, TFB1M, TFCP2, TFG, TFIP11, TFRC, THAP11, THAP12, THEM6, THOC1, THOC2, THOC3, THOC5, THOC6, THOC7, THRAP3, THUMPD1, TIA1, TIAL1, TIMM17B, TIMM21, TIMM23, TIMM44, TIMM50, TIMMDC1, TIMP3, TJP1, TJP2, TKT, TLN1, TMCO1, TMED10, TMED2, TMED3, TMED5, TMED9, TMEM109, TMEM11, TMEM126A, TMEM160, TMEM165, TMEM205, TMEM33, TMEM43, TMEM65, TMEM70, TMOD1, TMOD2, TMOD3, TMPO, TMT1A, TMTC3, TMX1, TMX2, TMX3, TMX4, TNIK, TNIP1, TNPO1, TNPO3, TNRC6A, TNRC6B, TNRC6C, TOE1, TOLLIP, TOM1, TOM1L2, TOMM20, TOMM22, TOMM40, TOMM70, TOP1, TOP2A, TOR1A, TOR1AIP1, TP53, TPD52, TPD52L2, TPI1, TPM1, TPM3, TPM4, TPP1, TPT1, TRA2A, TRA2B, TRAF7, TRAP1, TRAPPC3, TRAPPC4, TRAPPC5, TRIM21, TRIM25, TRIM26, TRIM27, TRIM28, TRIM3, TRIM4, TRIM41, TRIM5, TRIM56, TRIM8, TRIO, TRIP13, TRIR, TRMT10C, TRMT112, TRMT1L, TRMT2A, TRMT6, TRMT61A, TRNAU1AP, TRRAP, TRUB1, TRUB2, TSG101, TSLIG2, TSLIG3A, TSLIG3B, TSN, TSNAX, TSPYL1, TSR1, TTLL12, TTN, TUBA1B, TUBA1C, TUBB, TUBB2B, TUBB4A, TUBB4B, TUBB6, TUBG1, TUBGCP2, TUBGCP3, TUBGCP4, TUFM, TUT7, TWF1, TXNDC12, TXNDC5, TXNL1, TXNL4A, TYSND1, U2AF1, U2AF2, U2SURP, UBA1, UBAP2, UBAP2L, UBE2G2, UBE2I, UBE2K, UBE2L3, UBE2M, UBE2N, UBE2S, UBL4A, UBQLN2, UBR4, UBR5, UBTF, UCHL5, UCK2, UFD1, UFL1, UGGT1, UHRF1, ULBP3, UMPS, UNC45A, UPF1, UQCC1, UQCRB, UQCRC1, UQCRC2, UQCRFS1, USF2, USO1, USP14, USP15, USP16, USP24, USP34, USP39, USP7, USP9X, UTP15, UTP18, UTP20, UTP4, UTRN, VAMP3, VAMP7, VAPA, VARS1, VARS2, VAT1, VBP1, VCP, VDAC1, VDAC2, VDAC3, VIM, VKORC1L1, VMA12, VMA22, VPS13A, VPS13C, VPS25, VPS26A, VPS28, VPS29, VPS35, VPS37B, VPS37C, VPS45, VPS4B, VPS51, VPS52, VTA1, VTN, WBP11, WBP2, WDCP, WDFY3, WDR1, WDR11, WDR12, WDR18, WDR24, WDR26, WDR3, WDR36, WDR41, WDR43, WDR48, WDR5, WDR6, WDR77, WDR82, WLS, WRNIP1, XAB2, XPO1, XPO5, XPOT, XRCC1, XRCC5, XRCC6, XRN1, XRN2, XXYLT1, YARS2, YBX1, YBX2, YBX3, YES1, YKT6, YLPM1, YME1L1, YPEL5, YTHDC2, YTHDF1, YTHDF2, YTHDF3, YWHAB, YWHAE, YWHAH, YWHAQ, YWHAZ, YY1, ZBTB1, ZBTB2, ZC3H15, ZC3H18, ZC3H7B, ZC3H8, ZC3HAV1, ZC3HAV1L, ZCCHC17, ZCCHC24, ZCCHC3, ZCCHC8, ZCCHC9, ZCRB1, ZFR, ZGPAT, ZMAT5, ZMPSTE24, ZNF146, ZNF24, ZNF277, ZNF326, ZNF346, ZNF358, ZNF385A, ZNF574, ZNF593, ZNF668, ZNF703, ZNF768, ZNF771, ZNF787, ZNHIT6, ZYG11B

Column: onc201519x6.xlsx-CDCP1_HCC1954-gene_name
Caption: Click here for additional data file
Genes (452): AARS1, ABCF1, ABCF2, ACADVL, ACBD3, ACLY, ACTB, ACTN1, ACTN4, ADAR, AFG2A, AGFG1, AGL, AGPS, AIFM1, ALDH1A3, ALPP, ANKFY1, ANKRD28, ANKRD50, ANXA11, AP2A1, AP2B1, AP3B1, ARCN1, ARHGAP27, ARHGEF2, ARID1A, ARID1B, ASPH, ATAD3A, ATIC, ATP2A2, ATP5F1A, ATP5F1B, ATP5MF-PTCD1, ATP6V1A, BAG4, CALR, CAND1, CANX, CARM1, CC2D1A, CCAR2, CCDC47, CCT2, CCT3, CCT4, CCT5, CCT6A, CCT7, CCT8, CDC40, CDC5L, CDCP1, CDH1, CDH3, CELF1, CES1, CHERP, CHTF18, CKAP4, CLINT1, CLPX, CNOT12, CNOT2, COPB1, COPB2, CORO2A, CPNE3, CTCF, CTNNA1, CTNNB1, CTNND1, CTPS1, CTTN, CWF19L1, DARS1, DAZAP1, DBN1, DBR1, DDB1, DDX17, DDX21, DDX23, DDX24, DDX28, DDX3X, DDX5, DDX6, DHX16, DHX30, DHX36, DHX38, DHX9, DICER1, DIS3, DLAT, DNAJC11, DNM2, DNMT1, DOCK7, EEF2, EFTUD2, EIF2AK2, EIF2S3B, EIF3A, EIF3B, EIF3CL, EIF3D, EIF3L, EIF5, EMC1, EPHA2, EPRS1, EPS15, ERBB2, ESRP1, ESYT1, EWSR1, FAM120A, FAM120B, FARP1, FARSA, FARSB, FASTKD2, FASTKD4, FASTKD5, FBXW11, FKBP9, FLNA, FPGS, FUBP1, FUBP3, FUS, G3BP1, G6PD, GANAB, GART, GBE1, GEMIN4, GNL3, GPI, GRB7, GRN, GRWD1, GTF3C2, GTPBP4, GYS1, HACL2, HCFC1, HDAC2, HGS, HIP1R, HNRNPA2B1, HNRNPF, HNRNPH1, HNRNPH2, HNRNPK, HNRNPL, HNRNPLL, HNRNPM, HNRNPR, HNRNPU, HNRNPUL1, HNRNPUL2, HSP90AB1, HSP90B1, HSPA1A, HSPA4, HSPA5, HSPA8, HSPA9, HSPD1, HSPH1, IARS2, IGF2BP1, IGF2BP2, IGF2BP3, ILF3, IMPDH1, IMPDH2, INTS11, IPO4, IPO5, IPO7, IPO9, ITCH, ITGA3, ITGAV, ITGB1, ITPKC, JUP, KARS1, KHDRBS1, KHSRP, KIF5B, KLHL12, KLHL27, KPNA1, KPNA2, KPNA3, KRT10, KRT2, KRT5, KRT6A, KRT7, KRT9, LAD1, LAP3, LARP1, LARP4, LARP4B, LARP7, LARS1, LGALS3BP, LIMA1, LLGL2, LMNA, LMNB1, LMNB2, LPCAT1, LPP, LRPPRC, LRRC47, LTA4H, LTV1, LYN, MATR3, MCM4, MOV10, MSN, MTHFD1, MTREX, MVP, MYO1B, MYO1C, MYO1D, MYO1E, NAMPT, NAP1L4, NARS1, NAT10, NCAPG, NCKAP1, NCLN, NDUFS1, NFKB2, NOA1, NOMO1, NONO, NOP2, NOP56, NOP58, NPLOC4, NT5DC2, NT5E, NUP107, NUP133, NUP153, NUP155, NUP214, NUP85, NUP98, OAS3, OBSL1, OGT, P4HB, PABPC1, PABPC4, PALLD, PARP1, PC, PDCD6IP, PDIA3, PDLIM5, PES1, PHGDH, PHKB, PKM, PLRG1, PLS3, PNN, POLD1, POLR1B, POLR2A, POLR2B, POLRMT, POP1, POR, PPP1R13L, PPP1R9B, PPP2R1A, PPP6R1, PPP6R3, PRCC, PRIM2, PRKCSH, PRMT5, PRPF19, PRPF31, PRPF39, PRPF4, PRPF40A, PRPF6, PSMD1, PTBP1, PTBP2, PTBP3, PTCD3, PTK2, PUM1, PUM2, PUM3, PWP1, PXN, RAB3GAP1, RAI14, RANBP2, RARS1, RBFOX2, RBM10, RBM14, RBM15, RBM39, RBM42, RBM45, RBM47, RBM5, RBM6, RC3H1, RECQL5, REL, RNGTT, RO60, RPA1, RPL3, RPN1, RPN2, RSL1D1, RTCB, SAMHD1, SAMM50, SARS2, SART3, SCYL1, SDHA, SEC23IP, SEC24A, SEC24B, SEC24C, SEC24D, SEC31A, SF1, SF3A1, SF3A3, SF3B1, SF3B2, SF3B3, SLC1A5, SLC25A13, SLC3A2, SMARCA5, SMARCAL1, SMARCC2, SMARCD2, SNAP91, SND1, SNRNP70, SNTB2, SNX18, SNX9, SPECC1, SPECC1L, SPTAN1, SRC, SRP54, SRP68, SRP72, SRRT, SS18, SSH1, STAU1, STAU2, STEAP4, STIP1, SUPT5H, SVIL, SYNCRIP, TAF15, TAOK1, TBCD, TCP1, TFCP2, TFG, THRAP3, THUMPD3, TJP3, TKT, TMPO, TNRC6B, TNRC6C, TOMM70, TRAP1, TRIM21, TRIM25, TRIM28, TRIM32, TRIP6, TSLIG3A, TTN, TUBA1B, TUBB, U2AF2, U2SURP, UBA1, UBAP2, UBAP2L, UBB, UBE3C, UGGT1, UPF1, USO1, USP10, USP13, USP39, USP5, USP7, VCL, VIM, VPS18, WDCP, WDR1, WDR11, XPNPEP3, XPO1, XPO5, XPOT, XRCC6, XRN2, YBX3, YES1, YLPM1, YTHDC2, YTHDF1, YTHDF2, YTHDF3, ZC3H15, ZC3HAV1, ZFR, ZNF326, ZYX

Column: onc201519x6.xlsx-Summary-Spectrum_Count
Caption: Click here for additional data file
Genes (5): CDCP1, FYN, LYN, SRC, YES1
